Gene lists read by software from the paper's tables and supplementary files (Rummagene). Names were converted to human gene symbols, whatever the organism studied; row order is not kept.

Genes (7): ALKBH5, RUNX2, GAPDH, FTO, BGLAP, METTL3, METTL14
Column: JCMM-29-e70683.nxml-TABLE_1-Gene

Paper: PMC12401135
